Paper: PMC5770337
Gene lists read by software from the paper's tables and supplementary files (Rummagene). Names were converted to human gene symbols, whatever the organism studied; row order is not kept.

Column: mmc2.xlsx-Sheet1-Gene_names
Caption: of co-precipitated proteins were calculated based on mean peptide intensities from the two experiments (**Table S1**)  Table S1. MS Analysis of ZC3H18-3xF AC Experiments, Related to Figure 1
Genes (697): MT-CO2 RRP36 MRPS17 KPLCE PHGDH HNRNPU FYTTD1 LDHB ZNF326 RBM22 LENG8 NOVA2 ALDOA HP1BP3 SRSF12 MRPS23 TPI1 RPL18 SSB RPLP1 SNW1 HSPB1 RPL13A FBL RPL37A EXOSC10 PYCR2 RPP25L PDCD11 THOC5 ARGLU1 MTREX SF3B3 TRA2B DIMT1 SLC25A1 TOMM20 HSP90B1 SND1 SF3B2 DDX24 DDOST RBM27 PRPF38B LDHA ATP5PO BRIX1 THOC2 SET NGDN COXFA4 VIM YWHAZ RBM11 RPS5 SNU13 IRS4 THOC3 SAFB CCT8 CDC42 RPL31 RPS27A H3C15 RPL19 IGF2BP2 SMC3 H1-0 DHX9 LARS1 CCDC137 RPS13 UPF1 SNRPB2 CSNK2B RPL12 TXNL4A DDX21 SNRPG DHX15 DDX55 CAMK2G NACA VDAC1 DDX41 RPL14 KPNA2 EPRS1 PRPF40A CDC5L EIF3B UBL5 KHSRP NOC2L SART1 TLN2 PRPF31 SOD1 RPS15A CCDC86 TMA7 KPRP TRAP1 WBP11 PPIL1 CTR9 MTDH NOP53 DSP RPL34 THOC7 MRPS5 PURB PCBP2 ZC3H18 CSNK2A2 ASPH PRDX2 PGAM5 AP2M1 SAP18 MPHOSPH6 NOC3L PHB1 ZFR ENY2 SRSF7 IGF2BP1 EEF1E1 MYEF2 BYSL ZC3H13 LMNA LBR CCT4 RBM34 SPTBN1 KARS1 FARSB SNRPD2 SMARCA5 RBBP7 MBD3 PIP YWHAE RPS2 PHB2 SSR1 PKM LUC7L3 CEBPZ POLR2H AIFM1 RUVBL2 PLRG1 RBMX TP53 RPL32 ACTL6A IQGAP1 RPL29 CDC40 NIPSNAP2 MRPS16 CWC22 COPE SLC25A6 NME4 SF3A1 KLHDC10 RPS20 RBBP6 HNRNPM UTP18 PPAN MYH9 RNPS1 RPL10A HNRNPK XRCC6 ADAR CMSS1 RPL18A HEATR1 DDX56 RANBP1 DHX30 SRP9 RPL15 CCT7 XAB2 HSPA9 HNRNPH1 RBM15 DYNLL2 DSG1 PRRC2C TFIP11 HNRNPUL1 SF3B4 PPIA RPL36AL RBM15B ILF2 SLC25A5 EXOSC4 RUVBL1 CFAP20 PNO1 CDC73 ATP5ME SFN PPIG SFPQ SNRPE PWP2 NOP14 NOP58 G3BP1 AQR LSM2 EEF2 PABPN1 PCBP1 RPL36A SRSF3 ELOC HNRNPA0 DSC1 PRPF8 TMPO SYNCRIP MATR3 RRS1 RPL27 ELAVL1 RPL38 POLDIP3 SPG7 PPHLN1 NOL7 ZRANB2 CHD4 RBM3 RPS27 BRI3BP NUFIP2 GNL2 ALYREF MRPL41 DDX23 LIN28B PRPF19 EXOSC5 ZC3HAV1 KHDRBS3 HNRNPA2B1 NIP7 ISG20L2 SNRNP70 RPN1 MACROH2A1 HNRNPF PARP1 PPIH ACTG1 C1D WDR33 MTPAP DEK ARL6IP4 RPS11 RPS7 TSSC4 KPNA3 LSM4 ZNF207 NSA2 TBL2 EIF2S1 RAE1 RPL17 CCDC12 WDR43 EXOSC8 PPP1CA NCBP1 EIF4A3 CIRBP P4HB SURF6 RBM4 ACIN1 CCT6A PRRC2A MRPL12 NCBP2 DDX27 RPS15 FIP1L1 TBL3 NCOA5 RBM10 SLC25A11 TCOF1 SMNDC1 HSPE1 SPTBN2 RCC2 ZCCHC8 SRP68 RSL1D1 WDR36 RRP12 SENP7 MFAP1 BOLA2 ATP5F1A DDX10 SFXN1 WDR12 RPS25 PRPF38A GEMIN7 PURA RRP1B SCML1 HNRNPA3 BLMH C1QBP RPS14 FUBP3 SRRT LRRC59 EIF3A RPL35A PSPC1 EIF6 DDX5 SAFB2 HNRNPH3 MYBBP1A SRFBP1 HSPA8 C8orf33 THOC6 RBM17 MSI1 SF3A2 NHP2 KRR1 SRSF6 H1-10 PTMA CFL1 SRP14 HDAC2 YBX1 DHX35 RAN BCAS2 RPL30 RPL24 DNAJA3 NAA38 MRPL23 CPNE3 SNRPF RPL13 U2SURP LARP1 HIGD1A SRRM1 POP7 HACD3 RPS9 RALY ZCCHC3 PCID2 PUM3 POLR2L RSRC2 DPM1 DDX47 RPL11 TEX10 STAU1 EXOSC9 PSIP1 AIMP1 RBM39 CD2BP2 SHROOM3 ZC3H11A EXOSC6 EBNA1BP2 SAP30BP NSMCE1 DCD KNOP1 PTBP1 PPP1CC FXR2 RPL7A MYL1 MYO1C MDH2 VIRMA H2AX MYO5A TOP1 PRKRA PAK1IP1 GNL3 S100A9 HMGN1 LSM3 RTRAF SLC16A1 NUDT21 HSPD1 RPL3 RPF1 THRAP3 DDX17 PPIL3 SNIP1 NKRF RBM7 RPL27A NPM1 SF1 TCERG1 PA2G4 PNN RBBP4 EFTUD2 RPL7L1 RTCB SNRPC H2AC21 BMS1 NOP16 ZNF830 WDR5 MYH10 NAT10 AZGP1 SYF2 WDR18 EXOSC7 NONO TOP2A PRP4K H1-3 RRP1 MAGOHB SF3B1 PRDX3 ZFC3H1 SLC25A3 HNRNPAB CALML5 HMGA1 PAXBP1 IK CRACD NPM3 RPL23 PRC1 RBM42 MRPS22 EIF2S2 RPL35 RPLP2 CPSF1 SRSF9 SRSF8 ADARB2 MSI2 NKAP RFC4 RPS18 SRSF5 RPL6 SF3B5 DDX54 PRPF3 ARG1 ISY1 CKB FBLL1 UTS2 NMT1 ABT1 FUS RPL21 EIF3G SNRNP40 GPATCH4 YBX3 THOC1 XRCC5 SEC61B RPL4 SF3B6 HIP1R RPL8 RPS12 PFN1 SNRPA1 WDR3 ERH FAU RPS3 CBLL1 MOV10 SKIC8 GTPBP4 CSNK1E RPS3A PRPF4 TECR SRSF4 RBMXL1 LUC7L2 AKAP8L SRSF1 MIF MRPL14 SNRPD1 CKAP4 RPL37 H4C1 CWC15 RALGPS2 HNRNPL RPS23 DDX52 RPN2 NSMCE3 SFSWAP RPS8 DDX18 SSRP1 TIMM13 SNRNP200 GTF2I HNRNPD TSLIG3A FARSA MRPS33 SMU1 SLTM BCLAF1 MACROH2A2 IQGAP2 CDKN2A SRP72 LLPH TRIM28 H1-2 RPS27L RPS29 PQBP1 PRPF6 EMD TUFM CHTOP DAP3 RACK1 CDK12 DKC1 HNRNPC ZMAT2 GAPDH RPL7 PES1 SUB1 U2AF2 H1-4 RSRC1 CDK1 LSM14B SMC2 CLK3 REXO4 RBM14 RPS16 PPP2R1A HMGN2 ENO1 NOLC1 SUPT16H LUC7L RRP15 HSPA1A CPSF4 RBM25 RCL1 GAR1 MRPL11 FTSJ3 MAP4 IGF2BP3 SPEN CHLSN HSP90AB1 TIMM50 NUCLEOLIN TRA2A NOP56 LGALS3BP SON IARS1 LYAR RPL26L1 POLR1G CTNNBL1 GEMIN2 MRPS26 MRTO4 LSM5 NOP2 RPL23A SF3A3 XRN2 LSM6 CRNKL1 ATP5F1B PHLDB1 EXOSC3 SRRM2 SKP1 SNRPA HSP90AA1 PRSS3 LMNB2 PPIB SNRNP27 PHF5A ILF3 RPL28 RPL22 YTHDC2 CCT3 SUGP2 DDX46 RBM8A RANGAP1 RBM28 RPL9 RPS6 RPS19 SHMT2 RPL26 ATAD3A EIF3D USP39 DDX51 FABP5 EWSR1 MRPS27 EIF3I DDX50 WTAP SMC1A LMNB1 NAP1L1 RARS1 PWP1 TUBB SRPK2 NIPSNAP1 EMG1 DYNLL1 ZC3H4 LSM14A SRPK1 RPL36 PRDX1 PPIE RPS24 HSPA5 SDF2L1 KRI1 ABCF2 EIF2AK2 MRM3 EXOSC2 PYCR1 RBMX2 BUB3 C1orf35 FNBP4 BUD13 SNRPD3
